Paper: PMC10322907
Gene lists read by software from the paper's tables and supplementary files (Rummagene). Names were converted to human gene symbols, whatever the organism studied; row order is not kept.

Column: 41467_2023_39652_MOESM6_ESM.xlsx-1g-gene
Genes (17): LBH GPCPD1 ANGPT2 HBA1 TARBP1 NUPR1 HBB ANGPTL4 TRIP10 MT1M VGF CIRBP MYBPC1 SEMA3G HBA2 DEPP1 TUBB3

Column: 41467_2023_39652_MOESM6_ESM.xlsx-S5a-ID
Genes (1924): SPMIP5 CDK5R1 SIGLEC9 ARV1 LRTOMT ZNF287 MBNL2 CARNMT1 RPGRIP1 FASTKD1 KDM1A MLLT6 CFAP97 SNX22 EREG IFFO2 MRPL32 TTC27 HOXC12 ARHGEF18 PACSIN2 DOK4 MAP7D2 TMEM126A APOBEC3A SIRPB2 LRRN1 METRNL SNX27 MIDN HCFC2 PTCHD4 PCDH9 PRKACB CXADR TUBA4A METTL9 ST6GALNAC3 COPS4 GPSM1 HSPA6 RRN3 CNTNAP3B TAGLN DNAJA4 PPIF COXFA4 PRSS36 NOP2 CSRNP1 EPRS1 ACTN4 OPRL1 RIOK3 MS4A1 HDC ATP6V0B DACT1 MCL1 NLRX1 DHRS13 CHMP2A EPB41 KCNJ15 AQP9 RAB30 AOC3 PSG6 KLHDC1 SLC4A7 CPSF6 GIPC1 MTX3 BEST1 EXTL3 FCAR TBXAS1 GZMB VARS1 LRRC55 MRPS30 GOLGA6L7 SORL1 FLOT1 IFNG CAND1 CXCL16 RBM19 AGGF1 LARP4 RLIG1 IL1B GPX3 TOP2B THNSL1 GOLGA8K SLCO3A1 CHST11 ZNF680 OTOA PCDH11Y ALPK1 LYVE1 ENOX1 DYNAP ADAM12 RANBP2 ZNF749 PLA2R1 IGF2R TMIGD3 HK1 RAB27B SIRPB1 B4GALT1 RBBP8 EEIG1 CEBPG PFKP RGL3 CD27 TST SLC2A3 QPCT SMPD3 SUSD6 RGS5 SPI1 PFKL GRAP2 ADPRHL1 MYO18A ZFP57 TTLL7 CCNJL CSNK1G3 AMIGO2 MAP3K3 SLC13A5 EIF3A TOR2A KCNJ16 RAF1 PARP10 MAML3 TAF9B MEN1 RAB3D NOLC1 EAF2 ABHD10 DNAI2 SLPI ZUP1 SP110 CD63 ABCB4 EPHB1 PYCARD ZNF25 ERAP2 EYS FHDC1 WNT3 CAMK2D HOGA1 MTHFS RASSF3 AP1S2 KLHDC4 NPL DYRK2 TNFRSF10A AGAP9 DNAJC15 PMS1 PNPLA1 PPP1R3B NMD3 TRIM58 UFL1 CFAP184 BST1 DHFR2 NRXN1 RFESD ST6GAL1 WDR11 CANT1 MBTPS2 RHBDF2 NHSL2 AARS1 CCSER1 NFE2L3 KIT CD19 WIPF3 ADAM29 VNN2 ACOX1 LAMC1 TGM3 C9orf152 MBOAT7 DNAJC6 CROCC TRMT10C FAM194C SDCBP TRANK1 SGSM3 POU2F2 SH3RF3 CARD14 TESMIN OSBPL6 ABCD3 SSBP3 ELK4 STMN3 CHST15 SPTB OR2V2 CENPE CXCR2 ERVH48-1 DIAPH2 LMX1B CMAS SLC49A4 PRPF19 CHD3 BMX TMEM156 PELO TCERG1 XPO4 PCSK2 SUPT5H SPNS3 TLR6 PIGK VSTM4 PHLPP1 MMP25 CHST9 NRBF2 CD22 AP5B1 FCRL3 FAM184B TMEM252 OXR1 GABARAPL1 ZHX1 ANKRD49 ZBTB16 GALT HEMK1 ABCC4 PHF6 ZNF518A HSPH1 DOCK10 KIAA2012 GIMAP2 FNDC3B GAS1 SLC26A11 GRAPL ST3GAL4 DENND4A AIMP1 SLC6A20 LRRCC1 SRRD TARBP1 TCN1 MCOLN2 IER3 CD36 PAK1IP1 FOXB2 RGS2 SGCB RNASE6 CHAC2 CITED4 SLC7A11 APOL3 CYSTM1 SHISA5 MCEMP1 BHMT2 SWT1 FCGRT JAZF1 CAMP MKNK1 NPAS3 IL13RA1 TANC2 POLR1F CBLN2 CKAP4 EPB41L2 CA8 LILRA2 ARMC1 RPL7 DCUN1D1 LRP3 ARSG SCRIB ZNF91 PEX3 PGLS PRDM8 LRATD2 TSEN34 NUP107 NDST3 ZNF525 IL1RAP NCF2 RASGRP4 SKIC3 BAALC TAF1A GMFB PPP1R12B TUFT1 AFF3 CCDC66 FPR3 KIF20B INO80E TMEM204 OR52A1 GPRC5A UBA2 YJEFN3 SRSF8 EFCAB13 AVIL IFRD1 RRP7A MVK CEP19 UTP15 SFR1 CCNC DYNLT1 SMARCA5 TBC1D9 CTSO GRK3 ZNF721 HSPBP1 MYBBP1A KCNJ2 NABP1 USP45 AIDA KRR1 DUSP1 SLC16A7 FLOT2 TSKU ARFGEF2 ERN1 PDP1 CDCA7L SRGN CFLAR CRYBG3 RADX IRF8 PIGR STEAP2 TRIM25 DAAM2 PDIK1L NDUFA1 GLT1D1 ATAD2 NRIP1 SLA PON3 PSG9 CETN3 SLC44A2 LITAF TSR1 MTA2 RNF14 STRAP KRT40 CNOT12 ZNF654 TOPORS TBC1D4 ITGB8 SOCS4 GPR55 ESYT1 ATAD3A VAMP7 GUF1 IL18R1 STX11 FCRL1 FAM3C UNC45A RFX7 NUCKS1 DDX21 SPAG8 RTN3 DYNC1I2 GPR27 SP4 NLRP12 CEACAM4 KLHL21 COL9A3 BTLA ANKRD30BL MAB21L3 NUDT21 ST20-MTHFS MPZL3 WNT10B PYGL IFT140 CLIC4 TNFRSF1A PROK2 ARHGEF12 BCL11A NHS NUMB DOK3 MATR3 TOP2A ODC1 OTUD6B GYPA MTREX CXCL6 PODN PEX5L FGF8 PHLDB1 SLC16A4 ELANE MALT1 ZDHHC18 DDI2 CYBB PUSL1 CYFIP1 PDCD10 PCNT PSG5 BDH2 TCL1A YIPF1 ZNF682 BNIP3L GOPC DSG2 ASXL3 TRAF1 CYSLTR2 ADM IRS2 RGS19 RASGRP1 PIP4P2 TRAK2 IFITM1 CAMK4 MRPL50 COL4A1 ENGASE TMCC3 B4GALNT3 AKR1B15 GPSM3 GTF3C3 TNFRSF12A PABIR2 EIF2A PLEC TG UFM1 RRAGD H2BC18 FAM174A CLIC2 IPO5 CD55 PRUNE2 CIP2A SERHL2 NCOR2 DNAAF11 MARK2 GLS PPP1R15A BAHD1 FSD1L ERGIC1 KIF6 C8orf74 HS3ST2 FANCD2OS THAP2 WDR89 PARP1 RFFL TBL1X EEF1AKMT1 PTGS2 NAA30 ATR INKA2 ANKRD36C GPR18 ICAM3 MAD1L1 CRISPLD2 EZR FAN1 KLF5 ETAA1 ZFAND1 CD81 RBAK RHPN1 SLC11A1 ENPP4 RHEX CNTNAP3 FUBP1 HAL EMP3 FANCB OBI1 SPIN2B PCNP APMAP ZNF681 ZNF253 PLK4 ARHGAP9 SEL1L3 TREM1 C3orf70 P2RY14 CEP63 PHOSPHO2 ZFP14 INSC UBE2K GRB10 MINPP1 SERPINA1 NADK2 FASTKD2 SBNO2 SCOC RPS6KA1 MSR1 TNFAIP6 ITPRID1 URI1 OR2T7 ZGPAT ZDHHC20 PCDHGC3 P2RX5 TCF7 DNAJB14 KCNA3 OSTF1 SMAD3 SYPL1 APOB EXOSC8 ARHGAP5 SPTAN1 LILRA5 ZNF441 GABRB3 PLB1 LAMTOR4 H1-10 CDK6 IGSF6 FCRL2 MASTL SIGLEC7 UCHL5 DCC TNFSF14 PPM1K DCAF8L2 EPHA6 PXDNL ASAH1 CYP51A1 DSC3 C1RL TMEM88 SMAD5 GAB1 YTHDC2 CDC42EP2 CHIC1 UBALD2 EFHD2 TNFRSF10C ADGRG5 FUT1 CMTM1 HLA-DOA LYRM7 CARMIL2 C18orf54 MYD88 SLC22A4 RALB ABLIM1 LILRB3 SLC5A9 ELAVL3 MLANA TRPM6 RETREG1 ZFY WDR75 PIK3C2B TIE1 NUDT4 LPAR6 SLC30A1 TMEM71 GNG5 TRMT1 WASL TMEM154 TM6SF1 THOC5 ISL2 RNH1 KCNIP2 CCDC152 TPST1 PGLYRP1 TAF9 BCOR ATG4C B3GNT7 GOLGA6L22 RALGPS2 PLP2 H4C15 RASEF MSRB3 DDIT3 TMEM263 NUP62 B3GALT5 NIBAN3 FAM174B FLNB UTP20 SDAD1 XPO1 ZNF510 RIF1 CFAP58 RNF24 SLC52A3 ZNF438 KIR3DL1 CACNB2 SLC25A24 DEF8 ACSL6 IQCB1 SYNJ2BP PASK PTPRJ CMTM2 LRRC8C INHBB DRC2 FCER1G GNL3 RAPH1 DNTTIP1 PURA HSPA13 AP3M2 MCUB KLC2 GRAP RBL1 NCF1 ARHGAP11A ANP32E ZNF780B TPP2 JDP2 UBA5 PTGES3 TFRC TXN CDC42BPA TBC1D14 ATG5 PREPL SLC27A4 KCNH8 PDS5A TRABD2A MAGOHB ZNF22 UTP3 TFAM KIF15 FUT7 ARL5A PRPF39 CYP26C1 SPNS2 SLC25A44 RNF150 DGKE TYROBP DYNLT3 CEACAM1 TTN NAMPT MXD1 RAB5IF THSD7A ETS1 DLAT MTMR3 SNX4 COMMD6 DOHH DHRS7 PTAFR GZMK LMTK2 BOK CKLF RANBP6 CARF PHC2 THEMIS PTER HPN TTC24 ITPRIP BYSL FAM9B CDC42EP4 GNAL ZDHHC23 MSRB2 KIF13A IARS1 C9orf40 NAA15 C19orf38 MOB1B ZBTB41 SF3B3 SNN RGCC SPOCK2 LNPK TMEM121B CR2 PECAM1 BTBD19 SPN SET EIF3J ARL6 LCORL PRRG4 RRP9 UQCC6 KY ZNF487 S100A11 NUP214 RHOU ZNF761 TDRD3 MRPL35 ZNF567 TMEM130 ITGB7 NIPSNAP3B MKRN1 ZBTB33 FAM181B DRC1 NECTIN1 EHBP1L1 SMAP2 WDR43 GIMAP8 BCL11B B9D2 LTBP3 LTBR TPD52L2 KLHL2 CYP4F3 NUS1 STYX GOLGA7B MGAM CD226 BOC BIK ROM1 GOLGA8R SULT1B1 C10orf88 OSGEPL1 SART1 CASP8AP2 TREML2 MTX2 PLEKHO2 ADAM8 SPTBN1 GFAP KBTBD3 CYP3A5 COBLL1 FANCM CD72 ITGB1 DOCK9 RNASEL RIPK4 NR5A2 POLR2M GEMIN5 XKR3 STX3 DENND5A LRRC58 LRRIQ3 DENND3 ABCG1 ZBTB34 PRRC1 FOXG1 GAB2 CPD USP12 CASP4 KRT23 USP14 CYBC1 REXO2 TUBA1A MCF2L MORC2 IMPDH1 LAYN G3BP1 BCL6 VPS13C PAX5 OR6N1 PXDC1 TXNDC9 SLC35A1 SLC8A1 SNX2 ZNF28 FAM20B KREMEN1 TAS2R46 KNL1 ZNF10 SIRPA TIAM1 SASS6 PTPRK PHF21A ATAD1 PLIN5 BPGM ZMYM4 RAB8A HEBP2 IGIP EPHB4 BMI1 TPD52 NUFIP1 GPRIN3 SIGLEC5 GPR141 MDFIC FARSB THUMPD2 SESN3 LRRC40 TMPRSS4 CKAP5 SNCA OR11G2 HMGCS1 VPS13A CSE1L MTDH OR4K2 B4GALT5 LNPEP DHRS9 SKA3 PGAP3 CCDC18 SMIM29 PGS1 CFL1 C21orf91 TRAF5 ARRDC4 NOP58 ZDBF2 SLC25A46 DGAT2 COPS2 TMX4 RGL2 OSGIN1 N4BP2 CXCR5 RRBP1 MS4A3 TIGD3 SVOP CMTR2 SLC16A3 ASPRV1 SOCS3 SDCBP2 DEK C5AR2 SOCS1 BCL9L RRS1 IER5 XK DOK2 FOSL2 SLC2A14 TRAT1 ARL11 CBL B3GNT8 OLAH FBXL13 PET117 IKBIP ASF1B OPA1 SPOCD1 SHLD2 OBSCN TOMM70 LCP1 HCAR3 KLF12 VDR UBE2R2 SPDYE16 STAP1 TMEM127 DGKG LFNG IL1R1 TCEA1 TBR1 ZNF146 ABHD5 MICAL3 APBB1 DNAJB5 MYCT1 MYO1E DARS1 ORMDL3 SVIP FHIP1A RNF19B CFAP54 EBF1 UBE3A LBH SLC18B1 TMTC3 CCR5 KIAA1586 VAMP4 UHMK1 FAM135A IMMP1L RBIS CYBA NXT2 RPL9 CLEC4E S1PR1 MOSPD3 CCDC14 DMXL1 ZNF711 ESCO1 RAB32 TBCEL ETS2 USP4 ANKRD13D CREB5 G6PC1 ANO9 KIF9 IDS GK APPL1 SLC25A34 AOC2 IL1RN HAUS4 ABHD4 LMTK1 ZNF138 ETNK1 CD200R1 NPAT IL11RA FCER2 EFNB1 SLITRK4 DNAJC19 HCFC1 CUL5 GPR174 TMEM267 SNX8 C2orf69 CHD9 NKRF IFT80 RRP1 SLC31A2 NLRP6 PLAUR CDKN2D NFYB USP5 THAP9 KCNE3 GSKIP CNTNAP5 CIBAR2 MADCAM1 NR6A1 BACH2 EFCAB7 BTNL8 CHLSN IL12B CLXN CMPK1 TMEM140 SNX11 PLK2 ALDH1A2 LIMK2 CD2AP MBLAC2 TMEM91 MX2 SIPA1L2 CPQ NUAK2 C5AR1 NDST1 CHSY1 ZMYM1 PLEKHG3 PLCG1 SLC37A3 PELI2 ZNF141 LAT2 DEFA1B CD28 MSANTD4 RTN4IP1 NEDD9 LDB3 CFAP92 CEACAM3 METTL15 GLIS3 NMT2 LTB4R AP1AR MAPKAPK2 LSM10 CSTF3 POU2F3 RBM47 DYNLT4 NAV3 CHML BTG2 PELI1 WDR36 TADA1 UBXN2B CACNA1E NDEL1 DCK RIMS2 PCDHGA1 FLNA LIN7C RECQL IRF1 STEAP4 ACSS3 PDK3 LIN9 PDGFRA DYNC2H1 MAPK14 TWF1 IL23A PLD1 TRPM7 BCL2 MPZL1 GIMAP5 HIVEP3 ZNF302 ACSL1 IL17RA MAP1LC3B2 IL6ST PADI4 ZWILCH LTBP4 TFEC CCT2 ZBED5 ZNF121 FRRS1 ARL8A CLDN10 NOXRED1 PIP4K2A ENPP3 ZNF354C CD300LD DOCK5 SLC39A10 SPRED2 CRTAM MAP1LC3A MCM2 FRAT2 HLTF CPSF1 FOS PROC NIM1K ARL4A TGFA LMNA PALMD ASF1A RTN2 ZDHHC12 OPTN ANKUB1 EXOC5 SUZ12 ISG20 TEDDM1 ZNF550 ITPR3 ZMYND11 OR6C4 TMEM98 TMPO NSFL1C PFKFB3 ITGA4 CDH19 SMARCAD1 ANKRD13C ABCD2 ZFP36 PPP4R1 POLK ARL5B NUP62CL SHLD3 MINDY1 GOLGA8J NPIPB15 CDCA8 EGLN1 ZNF582 ATP8B2 ITGA6 TGDS ADGRE3 IFNGR2 GCNT4 ZNF572 FBXO45 TC2N NADK ACTR6 KCTD12 PI4K2B NAP1L1 NFIL3 CDH8 MAST3 ARHGAP44 FBXO4 SLC6A6 PALM2AKAP2 AHNAK SH2D1A HLA-DOB FRAT1 ZC3H7B ZNF644 IGLL5 CLEC1A HRH2 ST6GALNAC2 ANG NQO2 CCDC50 SYNGAP1 MCTP2 GPR171 DPEP3 OLIG2 SAMD9 MIS12 LYN EIF3B HNRNPA0 NUCLEOLIN MS4A2 PTGES TECPR2 RNASEK PAX6 PDE10A LRRC25 BDP1 VILL TRIM64B XKR4 EEPD1 PCED1B CLEC3A CR1 TTC7A S100A12 ARHGEF40 NBPF26 PLXNA2 TRIM59 BPI MNDA GABBR1 GPR160 AREG TM9SF3 S100A9 FBXL22 FKTN PISD SSX2IP ZNHIT6 PGM2L1 NOP14 OR4E2 H3-3B CD5 SLC14A2 COL13A1 FAM89B ABCB11 ITM2B ARF1 PHF10 ABTB1 NPDC1 MXD3 XKR5 RFLNB BCL3 CCR7 TAS2R14 AVPI1 CCDC13 ZNF468 FPR1 BANK1 IRAG1 AGPAT5 SHOX PDCD11 LRRC4 RAB7A DNMBP VBP1 CTSG RASSF2 GHRL GPR180 THBD MEGF9 SLC9A9 SLC45A3 QTGAL LINGO3 PLEKHG6 IPO7 CENPQ NIPSNAP3A PHF12 KIF27 CSAD TBC1D12 DHRSX CEP290 STPG4 TMEM45B PITHD1 PRIM1 TTC33 C3orf62 CASS4 RIMKLB OTX1 EXOC2 DPP4 GRPEL2 NINJ1 TLE3 ZNF84 DPEP2 KIAA1549 MKNK2 TSC22D3 CRIPTO PLSCR2 COX7C STARD4 GALNT14 SCN3A CPLX4 LNX2 RHOG EEF1AKMT2 PLD4 WDHD1 SECTM1 EIF1AX CACNG3 SLC12A6 NUMA1 ZNF14 INPP4B PAMR1 CRACDL GPAT3 KHDRBS2 SLFN14 RNASET2 CISD2 CA4 H3-3A LILRB5 THOC2 RUFY4 IARS2 NEIL2 ANXA3 HSDL2 LMNB2 PHTF2 CD101 ZC3H12D MTX1 RCAN3 PFKFB4 IRF2 STIP1 ZNF181 TMEM220 ZNF366 TBC1D19 ERV3-1 RFC3 KRT1 CYB5D1 DMAC1 DDX54 MSL1 PRDM5 EHMT2 NR1D2 ATP6V1E1 TPSB2 PEAK3 BCKDHA SUCO ESF1 SH2B2 ZNF92 NKAPL TLR4 WDFY3 PCGF5 PLK3 PAQR5 GSPT2 PPP1R3D PTPRO DOCK4 CILP CASD1 CEP44 ADGRG3 HSH2D WNT16 AKAP12 TMC6 DENND1B ARHGEF10L MIER3 KAZN RAB36 NTRK1 USP9Y NUSAP1 CAPN2 REPS2 IP6K1 MLF2 SRPK1 MAST1 WDFY4 GPR15 ZBTB6 ZNF860 PHRF1 CCDC28A MRAP2 AZU1 TRIM6 MANSC1 CD180 CPA3 ZNF23 APBB1IP CAPN8 ZZZ3 OR10G4 FAT4 METAP2 COL19A1 DRC12 RHBDD1 FLG2 PTGFRN HSPA9 TMEM120A TRAPPC13 STS H1-6 GLDC IL1R2 CHST2 CSF3R CD83 ZNF260 KRIT1 SQLE RPS24 LIMA1 AZI2 TALDO1 LAS1L MMP9 IRF2BPL PHLDB3 DAZAP2 PDIA4 CD300A IKBKE TTC14 HOOK1 MCM3 SURF6 ZNF709 NCR1 ORC5 MBP KCNE1 PLBD1 CDCA7 PDE4C WDR72 CPOX PGCKA1 KIAA0319 CACNB4 ARL14EP NIPAL1 ADGRE2 HEATR1 CD6 EEA1 LRG1 LAMB2 CABIN1 EIF2AK3 ZC3H15 COX8A PANK3 COLQ FCGR2B GLIPR2 IGSF9B NOP9 TRMT5 HIP1R HYCC1 CXCR1 RAB11FIP1 TMEM216 NR2C1 KIFC2 LARS1 YIPF3 MAPK11 CPPED1 MME CCNA1 TRIOBP GRIA3 ORMDL1 PPAN ICE2 TRIB1 SMIM3 TMX3 TRMT10A PTPN4 MGA AASDH HECW2 RYR3 NOP10 PSENEN PLEKHG4 VAV2 CDC25B SKIL HDAC9 RASAL3 RAPGEF2 SLC26A8 DAPK2 CD3G RILPL1 SLC25A36 AKAP11 DHX29 VPS37B LAMA1 ZNF516 TBC1D30 KLLN SUGCT UBTD1 BIN1 AKAP7 NOL11 ABCE1 POU3F3 PLIN1 NSUN7 SLC45A4 ZNF484 LATS2 BRCA2 TIMP1 TMEM123 SRA1 ALOX5AP TRMT13 PPM1H P2RY12 PTPRN2 NIBAN2 TMEM50B OLFML2B ZNF845 SRRM2 SLC15A1 SLC22A15 HSF5 ZNF467 DCLRE1A RAD17 STRBP CASP3 RGL4 TRIAP1 RUBCNL IRF4 PIBF1 RAB11FIP3 AP1M2 ATP6V1B2 TLR1 CAMK1 GPR153 ACOXL RTF2 BORA RSPH14 DPYSL2 PHF24 MIOS PPARGC1A TENT5C SRP72 COMMD3 MLLT3 RBM3 PIEZO1 LCN10 PDLIM3 SELPLG CHIT1 TSPAN13 RASA3 PES1 ABLIM2 GALK1 GCNT2 FCGR2A LRPPRC CPNE2 MYOF MGAM2 GCA SOD2 ROPN1L DNMT1 VPS50 MAP4K5 DNM1L CCR6 CEBPB PLIN3 GPR82 EVA1B PRPF31 SMC2 ETV5 TLCD4-RWDD3 IBTK VRK1 HSD17B8 DDB1 LHFPL6 HTATIP2 HNRNPR AKAP6 STK35 MNMIP1 SPTA1 APLF FOXK1 ANKRD36 CALB1 TRAPPC14 SACS P2RY13 ALG10B KLF17 HSPA14 PLOD1 SYT5 ZDHHC21 PRSS33 RAMP1 KBTBD7 CISD1 GOLT1B MOGS POLR2K IGF1R HSD17B11 XPO6 CCDC88C LSMEM1 CLEC17A ANKRD26 WDR18 C2CD4A SEMA4B P4HA2 FPGT ENTPD1 KBTBD8 LPO ZRANB2 OR2J3 FPR2 ORC3 MAK OR2L5 SHMT2 JUNB CD8B SLIT1 CCDC22 KIAA0040 TTC3 OR8D1 MSMO1 TET2 IL27RA HTATSF1 PHF14 CD52 CTAGE6 ABCF1 KCTD21 POLA1 MLH3 HLX PANX2 SDF2 RNF138 ARL6IP1 LAPTM5 PITPNA PLPPR2 ZNF608 MANEA CLEC18A ASPM SYCE1L RGSL1 IFIT1B AQP3 PLAAT1 MACROD1 POT1 CFAP45 FFAR2 BEND7 CNGB3 NUDCD1 LONP1 OXSM CCN6 CMC1 RBP7 LIPA HNRNPH1 RIOK2 GDAP1 PCBP4 NUCB1 NOC3L ZNF404 F2RL1 RORA DHX34 CXCL1 FKBP5 FZD10 ANXA6 RAB24 ITGB3BP SYTL3 CNN2 PPP1CB IL18RAP ARPC3 RCC2 CEBPD COMMD8 NCF4 UBE2Q2 ECHDC3 JPT1 SPATA2L DZIP3 BIRC3 LRP10 RHOB MZT1 TEK MRPL1 MSRB1 TASOR AFF2 NAP1L2 PLEKHG1 MYH9 PLXNC1 LEPR PAXBP1 SMIM15 XKR8 LIN7A SKOR2 BARD1 GNPDA2 CD8B2 VARS2 GCM1 CD3D ARF6 NECAB2 ZNF800 LETM2 SNRNP70 OSM TP53INP2 ARHGAP4 CD79B IFITM3 RAP2A SLC15A4 RNF130 TLR7 PYROXD1 ICOS LYSMD3 RELL1 SNAI3 ZBTB10 TANC1 FAM53C WDR81 IGF2BP2 FREM2 F11R C16orf54 USP1 DNAJB9 GPR183 ALDH16A1 CEBPZ RNF149 CDA MAP9 LMBRD2 RALGAPA2 ADIPOQ AANAT LILRA1 CCDC7 RSL24D1 PSMB3 HEPH SUN2 FAM110D TRIB2 KPNA3 HS3ST3A1 MAP3K15 HCAR2 STAT3 SYNCRIP ARHGAP26 CLOCK ASCC3 SLFN5 CUL4A TIMP2 WRN CORO6 RRP15

Column: 41467_2023_39652_MOESM4_ESM.xlsx-S10-ID
Caption: both the caudate and putamen from 40 control donors and 35 PD donors (Fig. **1**)  Supplementary Data 1–49
Genes (1129): HGD VGF ZC3H12A NBPF10 ICAM5 CLEC12A DLGAP2 CCKBR SLPI ABCG4 HTR1A RRM2 CYP4B1 TMEM184A BCL3 CPNE4 MYOG CFAP61 GZMM ARHGAP44 SLC12A5 SV2C FKBP4 MYBPH SPMIP5 SH2D1A DNASE1L3 ADAMTS9 GPRIN3 PACSIN1 CPLX2 IHO1 GABARAPL1 SLAMF8 ORM2 SNX31 IGSF3 SYT2 LILRA5 EXTL1 KCNC2 GOT1 STXBP1 FRG2 SYTL5 LNX1 NAP1L5 MKNK2 GLTPD2 TUBB4A SMIM18 SERPINF2 MT2A RASGRP2 HSP90AA1 SCX SLC16A14 LINC02210-CRHR1 HTR5A NAA80 TRDN RIMBP2 COCH CYP2C8 SERPINB11 HBB HES2 MDH1 SLC35G6 LGR6 ENO2 DCAF4L1 PRH1-TAS2R14 SAP25 MLKL POU2AF1 GDPD3 STAC NSF PRKCG CD96 HOOK2 CUZD1 NFKB2 KCNJ15 GREM2 ADAM23 SCRT1 SERPINE3 CKMT1A GALNT17 PSAPL1 OR2W3 NSG1 DLGAP3 RCC1 CIMAP2 DRD3 SERPINE1 TRAM1L1 IL18R1 CCL3L3 KCNJ6 COL6A5 PLPPR5 DLEU7 CCDC184 TMEM265 HNF1A AOC1 PTPRT PDK4 NBPF14 HTR1E CPNE7 PIANP KCNG3 ADAMTSL3 DLEC1 SGCG ARHGAP20 LCN6 CX3CR1 BAZ1A EGR1 ZIM3 TSPAN13 ARL4D RAB3A HTR2C HS6ST2 ARHGAP40 VCAM1 UBE2T EXOC3L1 TMIE GLDN PNCK C5orf63 IQGAP3 PRPS2 SCUBE3 TXK LBX2 RAB7B TNFRSF8 KCNA7 PKN3 PDZD4 NUDT18 SLC18A3 NUPR1 ZBTB20 C1orf210 CSRP3 TJP3 SYTL1 PLCXD2 PEG10 CLDN19 HNF1B AICDA RBM47 MIOX GPR158 TUBA8 CCDC177 B3GNT2 ACR CPXM1 CRYGD SKOR1 FGF18 KCNJ1 ZNF20 ENTREP2 CABCOCO1 LPL CRH TMEM200B PRKX HMOX1 SMIM32 DPPA4 RCAN2 TMEM150B CCNA1 ELAVL2 RIMBP3C GUCA1A MIA TUBB3 NBPF4 PTGES3L-AARSD1 KLHL13 WNT1 CCL2 MMRN1 CLEC1A SCARA5 SGO1 SNCB WASF1 JMJD6 HPDL CHRNB2 C12orf71 DNAI4 C1orf167 MEPE MYLK2 AMBN PCK1 RSPO4 CAMKV SLC35D3 PAX7 ATP1A1 GOLGA8K IGFBP3 PNISR ISLR2 OR2L2 ZCCHC12 NNAT TACR1 PTPRN2 IGFBPL1 C6 TMEFF1 KRT86 PTPRN MYBPC1 TNNI1 FSTL4 SERTAD1 INSRR NCEH1 ABLIM2 RAX2 KRTAP5-7 MPEG1 NCR3LG1 MICB SYN2 BZW2 CACNG1 LIPH RNF112 WNT16 LRRC14B SYTL4 WT1 SGK2 C6orf141 DGKB CCDC102A GOLGA8J CPZ GRM5 SYT16 BMP4 PKHD1L1 EVPL TAGLN3 ANGPTL4 CHODL SYT4 LRTM2 NECAB2 CNPY1 OTOF KCNAB1 RAB40A PRTN3 MYO1A SLC7A3 CCR4 MT1X SIGLEC1 CACNG3 GOLGA6L6 SPINK8 H4C4 PENK ANKRD37 ME3 PTPRR HAPLN1 LSMEM1 H3C4 WDR88 SLC16A12 S100A12 RAB13 CTRC FBXL16 PAM L1TD1 SFN RGS8 KDM4D PIGR ACP3 TNFSF8 ADAMTS3 GUCY1B1 GPR149 TBC1D30 CCDC188 C1orf94 RNF175 LHX6 SPTBN2 NETO1 TDRD5 SUSD4 RBM3 PPM1E GABRG2 CFAP184 HOXB13 ADCYAP1 RPRML PRMT8 S100A9 CXCL1 NPC1L1 NPY5R MAFF POU4F1 NGEF SLC5A3 CCNA2 NRIP3 DNAAF3 CCNB3 CHORDC1 ZBTB16 CACNA1S HSPE1-MOB4 POU2F3 SEC14L3 CHRM2 C9orf152 RGS7 GKAP1 LDB2 PDP1 NELL2 PDGFD MOGAT3 CHAT HIGD1C BIRC5 ADH1B C19orf33 SYCE3 GADD45G L1CAM AMPH KCNIP2 LRPAP1 TMEM132D IKBKE ECEL1 SST GJA9 SERPINA3 C9orf153 ADAMTSL1 MAGEE1 STARD5 PHYHIP ERN2 ATOH7 DOK2 TUSC3 PKP1 FKBP5 LCN10 SNAP91 LHFPL4 CYP4F8 ADIPOQ SPHKAP SLC52A3 IL21R CCDC62 B9D1 SLITRK3 HROB ATAD3C PRAG1 FLRT1 FAM163A CHRNA3 NLRP8 SHISAL1 PCSK1 KCNAB2 IL13RA2 NMRK2 S100A4 PARM1 CGREF1 LYPD4 YBX3 OR7A5 RD3 ETV2 MT1H SYNPR RHOH MAGEL2 PDE1B C2orf80 DCAF12L2 CACNB1 TEAD4 NUP210L TMEM130 HPGD RAB3C VWA7 DACH2 CIDEA RGS4 P4HA2 PDILT INA CEACAM8 EEF1A2 SAPCD1 DUSP2 ACTN3 TNFRSF6B IL17RB H4C15 CIMAP1D DSG3 P4HA1 CAMKK2 GPD1 CSF3 CBLN1 SULT4A1 INPP5A ZNF385B HTR3A TM4SF1 RBP3 ITFG1 TNFRSF1A KCNJ4 NOXO1 CP AMN DEPP1 KCNQ3 CALY SLC13A4 SLC22A14 PCDHGC5 ZNF664-RFLNA SCG2 SPON2 SYT13 LUM NBPF20 STRIP2 NXPH1 PCP4 HS3ST5 TRIML2 SMIM17 UPK1A CYP26A1 PNLIPRP1 PXDC1 CDA RAP1GAP NTRK1 LYPD6B CCDC87 GPCPD1 LRRC73 FLT4 COL25A1 CNGA3 MC4R DRD2 PSPN ATP1A3 GLRB PREPL FMOD SPTB OR7C1 SLC5A7 C16orf90 ZSCAN4 RDH12 FBN3 GOLGA8F CXCL10 FOXF1 PTPRCAP APOBEC3A BFSP1 TNFRSF11B MRAP2 CGAS PCLAF SYT6 PAK1 NUDT10 TRPC3 ANGPT2 RPE65 LHCGR GOLGA8T PRR23C KCNQ5 SACK1A FAM81B ACOT7 DDC GLS2 ALOX15B PADI1 STUM TNIP3 SLC36A2 RTL9 PLPPR4 OR1F1 NXF2B IFITM2 SLC17A4 SEZ6 SLC22A9 GABRE SEMA3G STC1 HIPK4 TMEM196 FBXO43 MMP23B GABRB3 HRG CLVS1 PAK6 SYNDIG1L TERT MAB21L3 CELSR1 CELF3 MT1M ART4 IGFN1 ADAM11 SYNGR3 TRIP10 PPP4R4 CD3G EPCIP BNIPL SLC17A9 ISL1 UCHL1 C11orf97 CAMKK1 GABRD GOLGA8G SLC23A3 CALB2 FAM9A CRYAB TNIP2 CLSTN3 CXCR2 AMY2A CLSTN2 SIX4 TAS2R39 SOCS3 DNAH12 POTEH NMNAT2 PLAC8 ANKRD63 LRRTM1 SLC7A4 CXCR1 FNDC7 BCL6 STAB2 EVC2 C20orf173 NRGN SERTM1 MEX3A SLC8A2 FRAS1 CCL19 SYT8 LHFPL3 TARM1 MARCHF3 GOLT1A CEL NPTN TRPV6 DHRS11 DOK6 TUNAR CLEC2B MS4A2 VSIG8 MMP13 TMEM171 RPH3A HSPB9 COL26A1 RGL3 PLK2 CCL5 CHRNG CAMK4 ENTPD3 NCDN SMTN TESC FOSL1 DNMT3L DNAH3 LRTM3 NPFF FNDC1 NPAS4 MYH6 GPR55 SH3RF2 SMIM31 TVP23C-CDRT4 HEATR9 FAM151A MT1G TACSTD2 C11orf87 RNF128 TESPA1 KIAA1210 RELL2 HSPA1A ELFN1 EGR4 CNTN6 ATOH8 VAT1L ADRA1D SLC10A4 MT1E NPB BATF KDF1 CDK5R2 APELA LMO1 PPP1R1B PRLHR KIF14 ALB GPR61 RIMBP3 ZFP42 CDH22 SORCS3 STC2 HAS1 SLC12A3 C10orf105 PLEK RASGRF1 VSTM5 SLC15A1 FITM1 PDE10A NAPB TPSD1 EPHA5 MPZL2 PVALB TLDC2 XK IZUMO1 NUDT11 HGFAC SPEF1 TRH DCLK1 PALM2AKAP2 KCNB2 KNCN IL1R2 MRPS6 KCNE5 SVOP NIBAN3 CALM3 PLA1A EGR2 ATP5MGL IL6 PNMA2 BIVM-ERCC5 CRYBA1 SCG5 KAZALD1 G0S2 GAD2 PLK4 KLK11 KLHL10 PPP3R1 NLRP12 CACNA2D4 RBP4 VSTM2A SV2A HHLA1 MPO CCBE1 ARC TUBB1 CEBPD EDN3 HPRT1 OPCML FOXN4 RGS14 BTBD19 FAM167B FAM237A LANCL1 ADCY10 LEAP2 HSFY2 CARNS1 CENPVL1 SULT2A1 ST6GALNAC5 GCNT3 PKDCC CYRIB RAB11FIP1 SMOC2 PCSK2 PIM1 ASAH2 SKA1 CHRNA7 RDH8 SLC14A1 SUSD1 BCL2A1 WNT9B FIBCD1 AMIGO3 CNR1 GLP1R TMEM239 SLC6A17 GFRAL CEACAM5 KCNE4 HILPDA ALOX12B PITX1 TRPC7 TAC1 KCNK6 KIF18A GPR52 LY6K EGR3 COMP SH3GL2 REP15 CBLN4 TMEM121B MME DSG1 PTPN5 FAT2 RIMBP3B OR51B5 NUGGC SOST SERPINC1 LPIN3 CASP4 NDC80 CAMK1G LNP1 PPP1R18 SLCO4A1 CT45A6 ACY3 DMRT1 KIF12 NBPF6 ATP2B2 GPRASP2 PDYN PPIAL4E XKR7 LTB4R2 DDIT4 TEX101 MARCHF11 CRABP1 GABRA1 WDR38 NR1I2 MAGEE2 C17orf107 SERPINA5 OLFM3 MAL2 CIRBP HOXD1 GPR82 GAD1 CLEC2L MS4A14 LTA CIBAR2 ELOA2 ETV4 RTN4RL1 ACLY MCHR2 SLC35G5 SPACA6 SLC17A8 DLX5 HLA-DQA2 CACNA2D2 CYP4X1 DKK2 SERPINH1 GRIN1 TAS2R4 FOSL2 LAMP5 SFTPA2 HES5 KIRREL2 RHOV GJA3 NPY WSCD2 PPEF2 BAG3 ST8SIA3 HLA-DOB FGF8 ACRV1 GABRA3 PNOC RHOXF2B MAP10 VSIR INSM2 PATE2 LHX8 CDKL1 PRKCD KCNH1 NFE2 GGT6 RGS7BP KCNS2 GPR4 PRSS56 TNFRSF10D SDR16C5 ARPP21 IL4R ST8SIA2 GP2 SIAH3 ACHE TMEM238L CD38 IGLL5 B4GALT6 PHF24 CHGA UNC5D OPALIN PRR27 HIF3A RIT2 FFAR2 ACTL6B P2RY12 ATP2B3 FAM156B KIF1C EFNA3 CD164L2 CORT H1-2 GYS2 TCL1B RAB27B SPINK9 CRABP2 CDHR1 SPACDR CHRM1 NOTO MISP FUCA1 CX3CL1 GPRIN2 RIPOR3 MT1A FOXJ1 PCYOX1L HRH4 CMPK2 ENC1 EIF4EBP1 CACNA1H ARHGEF9 OLFM4 STK26 PRSS8 PTHLH KCNK4 SMPD3 RFPL1 H3C15 RCVRN CHRM4 PCP4L1 LRIT2 SLC4A10 CLDN15 HSPA1B HYAL4 SPDEF SPATA46 SLC32A1 NSG2 GCNA HSPB1 C7orf57 CEP290 DACT2 EPHA8 MAP3K19 HCN4 EFNB3 SPR ANO3 PDLIM1 ANKRD34A CACNA2D3 CA4 GOLGA8H SH2D7 REM2 GNG3 MSX1 BLID DRD5 VSTM2L FRG2C RNF222 VIT SP9 RASD2 STH TTR CPLX3 MUC5B CEP152 KIAA1549L DIRAS2 TEAD2 KRT5 PCDH8 SLC2A13 ROBO2 CRYM GDF15 KCNK9 FAR2 PABPC1L2A SNAP25 AADACL3 STAT4 TNFSF14 RTN1 TCAP LRRC17 PNMA3 UPK2 CDC50B HPCA GPR6 CKMT1B KCNK2 DNAJB1 CD177 KRT26 CT45A1 SLC1A7 PAQR9 CDHR5 RHOD CALN1 LRRC71 CLTRN MCHR1 TMEM179 UNC5A SLC10A1 TMOD1 COL27A1 AGAP2 CDKN1A SYT5 GBX2 ATP6V1G2 NOS1 PMEL NMUR2 RAB20 IL33R HTR6 NTS SLC11A1 CKM NKX1-2 ACTN2 DCLK3 VSNL1 MYADML2 GLT1D1 OCA2 PCDHAC2 TH SMIM10L2B PDE2A PCDHGC4 NXPH2 ADAMTS8 HTR3B SHOC1 NCR1 GPR139 NELL1 TECTA ANKRD22 NEK2 TMPRSS11A CNTN5 DYNC1I1 HBA2 TMEM92 GPR88 NHLRC1 TAC3 F13A1 FAM163B SCN4B CHGB CAP2 AP1S1 STX1B LRG1 CYGB MARCHF4 NNMT HSPA6 MTHFD2 GLI1 CALB1 RUMY4 INHA BACE2 ZBED6 MT1F TGFB3 UNC13A HAS2 RGS9 CCDC196 SV2B AGXT CNR2 TOMM70 CPLX1 PPIAL4G NMBR TPBGL RASGRP1 GCM1 TPBG EGFL6 GFI1B HBA1 PABPC1L2B CATSPERD SH2D5 GPRC5A RET CAPN12 S100A8 C6orf118 RPEL1 OLAH PHF21B
